Paper: PMC8782491
Source: Rummagene, which extracts columns of genes from supplementary tables. Genes are given as human symbols even where the study used another organism, and not in the table's order.

Column: CTM2-12-e707-s005.xlsx-Sheet1-gene_symbol
Caption: Supporting Information  Click here for additional data file
Genes (141): AARS1, ABCA1, ABCA10, ACSL3, ADAMTS13, ADCY7, ADGRD1, ADGRL3, AFAP1, AKAP13, ANKH, APBB2, ARHGAP32, ARHGEF19, ARHGEF28, ASAP2, ATP2A2, ATXN1, BMP1, BOC, BROX, C3orf52, CCT3, CD109, CEP85L, CERS6, CGNL1, CLEC16A, CNN2, CTDP1, DCAF12, DLG5, DNAJC6, EAF2, ENC1, EPB41L2, EPB41L4B, EPCAM, EPHA3, FARP2, FBXL13, FGD3, FGD4, FHIP1A, FNDC3B, GFPT1, GLCCI1, GLE1, GLIS3, GPATCH2L, GUCY1A1, GUCY1A2, HERC4, HIPK2, IPO11, ITGAX, KCNK2, KIAA1958, LARP1B, LATS1, LBR, LDAH, LRBA, LRMDA, LRRK2, MAP3K21, MAST4, MBOAT2, MERTK, MINDY3, MLF2, MORC3, MTDH, MTM1, MVP, MYH9, MYO1E, MYO9A, MYOF, NEDD4L, NFATC2, NSMCE4A, NUP153, NUP155, OSBPL10, PAK1IP1, PALLD, PARP8, PCSK5, PDK1, PFKP, PGAP1, PLA2G4A, PRELID2, PRMT2, PSEN1, PTDSS1, PTK2, PTPRA, RAD54L2, RALGAPA2, RARS1, RELL1, RGL3, RNF149, RPRD1B, RSRC1, RTN4, RUNX2, SATB2, SEL1L3, SEZ6L2, SHKBP1, SLC15A4, SLC16A10, SLC26A7, SLC38A1, SLC41A2, SLC4A4, SLC4A7, SMOC2, ST3GAL6, STK3, STXBP4, TASP1, TBC1D1, TC2N, TMPRSS2, TOP6BL, TRPC1, TSPAN15, TTL, TYW1, UBR1, UGGT2, USP46, VPS13D, VTI1A, YY1AP1, ZC3H18, ZMYND8
